Paper: PMC12256795 (part 2 of 3)
Gene lists read by software from the paper's tables and supplementary files (Rummagene). Names were converted to human gene symbols, whatever the organism studied; row order is not kept.

Column: mmc5.xlsx-nSMs-Gene
Genes (1591): A2M A2ML1 AASDH ABCA1 ABCA10 ABCA12 ABCA13 ABCA2 ABCA3 ABCA4 ABCA5 ABCA6 ABCA7 ABCA8 ABCA9 ABCB1 ABCB4 ABCB5 ABCC1 ABCC10 ABCC2 ABCC4 ABCC6 ABCC8 ABCC9 ABCF1 ABI3BP ACACA ACAN ACE ACIN1 ACLY ACSL3 ACTB ADA ADAMTS10 ADAMTS12 ADAMTS13 ADAMTS14 ADAMTS18 ADAMTS19 ADAMTS2 ADAMTS20 ADAMTS3 ADAMTS6 ADAMTS9 ADAMTSL1 ADCY2 ADCY3 ADCY5 ADCY7 ADCY8 ADCY9 ADGRA2 ADGRA3 ADGRB2 ADGRB3 ADGRD1 ADGRL1 ADGRL2 ADGRL3 ADGRV1 ADNP ADNP2 AEBP1 AFDN AFF2 AGPAT4 AGRN AGTR2 AHCTF1 AHDC1 AHI1 AHNAK AHNAK2 AHR AIMP1 AK9 AKAP11 AKAP12 AKAP13 AKAP6 AKAP9 AKT1 ALDH5A1 AMER1 AMY2B ANAPC1 ANK1 ANK2 ANK3 ANKAR ANKHD1 ANKRD11 ANKRD24 ANKRD27 ANKRD30A ANKRD30B ANKS1A ANLN ANO2 ANO8 AOX1 AP3B1 AP3D1 APAF1 APC APC2 APOB APOBR AQR ARAP1 ARAP3 ARFGEF1 ARFGEF2 ARFGEF3 ARHGAP20 ARHGAP23 ARHGAP28 ARHGAP29 ARHGAP30 ARHGAP31 ARHGAP39 ARHGAP45 ARHGEF10L ARHGEF11 ARHGEF17 ARID1A ARID1B ARID3B ARID4B ARID5B ARL16 ARMH3 ASB12 ASCC3 ASH1L ASPHD1 ASPM ASTN1 ATAD2 ATAD5 ATF7IP ATG4C ATM ATN1 ATP10A ATP10B ATP10D ATP11A ATP11C ATP12A ATP13A4 ATP13A5 ATP1A2 ATP2A2 ATP2B1 ATP2B3 ATP6AP2 ATP7A ATP7B ATP8B2 ATP8B3 ATP9A ATR ATRN ATRNL1 ATXN2L AUTS2 BAIAP3 BCAR3 BCL9 BCOR BCORL1 BDP1 BICRAL BIRC6 BLM BLTP1 BLTP2 BLTP3A BMP2K BMS1 BNC2 BOC BOD1L1 BPTF BRAF BRCA2 BRD10 BRD4 BRIP1 BRPF3 BRWD3 BSN BUB1 C19orf47 C1orf87 C2CD3 C3orf70 C4B C8B CA4 CABIN1 CACHD1 CACNA1A CACNA1B CACNA1C CACNA1D CACNA1E CACNA1F CACNA1S CACNA2D1 CACNA2D2 CAD CADPS CADPS2 CALCOCO2 CAMSAP1 CAMSAP2 CAMTA1 CAMTA2 CAND1 CAND2 CAPN15 CAPRIN2 CARD11 CASKIN1 CASKIN2 CATSPER1 CATSPERB CATSPERT CAVIN1 CBFA2T2 CCAR1 CCDC141 CCDC144A CCDC150 CCDC158 CCDC18 CCDC191 CCDC42 CCDC73 CCDC88C CCM2 CCR9 CCSER2 CCT6B CDC25A CDH23 CDK13 CDK5RAP2 CDON CECR2 CELSR1 CELSR2 CELSR3 CEMIP2 CENPE CENPF CEP128 CEP152 CEP164 CEP170 CEP192 CEP290 CEP295 CEP350 CFAP251 CFAP43 CFAP46 CFAP54 CFAP61 CFAP65 CFB CGN CGNL1 CHD4 CHD6 CHD7 CHL1 CHRD CHRM3 CHST9 CILP2 CIT CKAP5 CLASP2 CLCA2 CLCN3 CLCN7 CLDN16 CLEC16A CLIP2 CLSPN CLTC CLTCL1 CLUH CMYA5 CNGB1 CNKSR1 CNNM4 CNOT1 CNOT9 CNR1 CNTN5 CNTNAP3 CNTNAP4 CNTNAP5 CNTRL COL11A1 COL11A2 COL12A1 COL14A1 COL15A1 COL16A1 COL17A1 COL1A2 COL20A1 COL22A1 COL28A1 COL2A1 COL3A1 COL4A1 COL4A2 COL4A3 COL4A5 COL4A6 COL5A2 COL6A3 COL6A5 COL7A1 COPA COPS4 CP CPAP CPLANE1 CPN1 CPS1 CPSF1 CR1 CRAMP1 CRB1 CRB2 CREBBP CROCC CSMD1 CSPG4 CSPP1 CSRNP1 CTC1 CTR9 CTTNBP2 CUBN CUL9 CUX1 CUX2 CXCR2 CYFIP2 CYP1A2 CYP2A13 DAAM2 DAB2IP DAGLA DAPK1 DAZL DCAF1 DCAF12L1 DCAF13 DCAF4L1 DCDC1 DCHS1 DCHS2 DCLK2 DCSTAMP DCTN1 DDB1 DDR2 DDX41 DDX60 DDX60L DENND2B DENND4B DENND5A DENND5B DET1 DGKH DHX29 DHX34 DHX37 DHX38 DIAPH2 DIDO1 DIP2A DIS3 DIS3L2 DISP1 DISP3 DLC1 DLEC1 DLG5 DMBT1 DMXL1 DMXL2 DNA2 DNAAF9 DNAH1 DNAH10 DNAH11 DNAH14 DNAH17 DNAH3 DNAH6 DNAH7 DNAH8 DNHD1 DNMBP DOCK10 DOCK2 DOCK3 DOCK4 DOCK5 DOCK6 DOCK7 DOCK8 DOCK9 DOK5 DOP1B DOT1L DRC5 DSCAM DSEL DSG1 DSG2 DSG4 DSP DST DYNC1H1 DYNC2H1 DYNLRB2 DYSF DZIP3 E2F7 EDA EDC4 EDRF1 EEA1 EFCAB6 EGF EGFR EGR1 EHBP1 EHMT1 EHMT2 EIF2AK4 EIF3A EIF4G1 EIF4G3 EIF5B ELP1 ELP3 EML5 EMSY ENAM ENPEP EP300 EP400 EPB41L3 EPG5 EPHA10 EPHA2 EPHA6 EPPK1 EPRS1 ERBB2 ERBB3 ERBB4 ERBIN ERCC6 ERICH3 ESPL1 ESPNL ESS2 ETV4 EVPL EXPH5 EYS F8 FAM120A FAM120C FAM135B FAM13A FAM184B FAM47A FANCD2 FANCM FARP1 FASN FAT1 FAT3 FAT4 FBH1 FBLN2 FBN1 FBN3 FBXO38 FBXW10 FCGBP FER1L6 FGFR2 FGFR3 FHDC1 FHOD3 FILIP1 FILIP1L FKBP15 FLCN FLG FLG2 FLNA FLNB FLNC FLT1 FLT4 FMNL2 FN1 FNDC1 FNDC3A FNDC3B FNIP2 FOCAD FOXN2 FOXP1 FOXQ1 FREM1 FREM2 FRMPD4 FRY FRYL FSIP2 FYCO1 FZD7 GAK GAN GAPVD1 GBF1 GCN1 GEMIN5 GIGYF2 GJB5 GLDC GLG1 GLI1 GLI2 GNAS GNL3L GOLGA3 GOLGA4 GOLGB1 GOT1 GPATCH8 GPR158 GPR171 GPR179 GPRASP1 GREB1 GRIA1 GRIK4 GRIN2A GRIN2B GRIN3A GRIN3B GRIP1 GRM1 GRM5 GUCY2C GUCY2D GUCY2F HCFC1 HCN3 HCN4 HEATR1 HEATR5A HEATR5B HEATR6 HECTD1 HECTD4 HECW2 HELB HELZ HELZ2 HEPH HERC1 HERC2 HERC4 HFM1 HIP1R HIPK1 HIVEP1 HIVEP2 HIVEP3 HMCN1 HMG20A HOXA10 HOXD3 HRAS HRNR HSPA13 HTT HUWE1 HYDIN IARS1 IBTK IDH1 IDH2 IFNAR2 IFNGR1 IFT172 IGF2R IL16 IL17RD INF2 ING1 INHA INPPL1 INSR INSRR INTS2 IPO9 IQGAP2 IQSEC2 IQSEC3 IRAK3 IRS1 IRS4 IRX2 ITGA10 ITGA11 ITGA2 ITGA5 ITGA6 ITGA8 ITGAD ITGAL ITGAM ITGB4 ITIH6 ITPR1 ITPR2 ITPR3 ITPRID2 ITSN1 JADE3 JAG1 JAG2 JAK2 JAK3 JARID2 JMJD1C JPH1 KANK1 KAT6A KAT6B KATNB1 KCNH3 KCNJ1 KCNT1 KCNU1 KDM2B KDM3A KDM4B KDM4C KDM5B KDM5C KDM7A KDR KIAA0319L KIAA0586 KIAA1210 KIAA1217 KIAA1549 KIAA1549L KIAA1958 KIDINS220 KIF11 KIF13A KIF1B KIF1C KIF20B KIF24 KIF27 KIF4A KIF4B KLF5 KMT2A KMT2B KMT2C KMT2D KMT2E KNTC1 KRAS KRT13 KRT28 KRT34 KRTAP4-6 KSR1 KSR2 KTN1 LAMA1 LAMA2 LAMA3 LAMA5 LAMB1 LAMB3 LAMC1 LAMC3 LARS1 LATS2 LCT LIFR LIMCH1 LIPE LMO7 LMTK1 LMTK2 LNPEP LRBA LRP1 LRP1B LRP4 LRP5 LRP6 LRRC7 LRRIQ1 LRRK1 LRRK2 LRTM2 LRTM3 LTBP1 LTBP2 LTBP3 LTBP4 LTN1 LUZP1 MADD MAGEC1 MAGED1 MAGI1 MAGI2 MAGI3 MAMDC4 MAML2 MAML3 MAMLD1 MAN2B1 MAN2C1 MAP10 MAP1A MAP1S MAP2 MAP3K19 MAP3K4 MAP3K5 MAP3K9 MAP4 MAPK1 MAPKBP1 MARF1 MAST1 MAST4 MATN2 MAX MB21D2 MBTPS1 MCF2L MCF2L2 MCU MDN1 MECOM MECR MED12 MED12L MED13 MED14 MEGF10 MEGF6 MEGF8 MEPE MGA MIA3 MIB2 MICAL2 MICAL3 MINDY3 MIS18BP1 MLLT10 MMS22L MN1 MOAP1 MOS MPDZ MPHOSPH8 MRC2 MROH2B MROH7 MST1R MTCL1 MTMR4 MTOR MTR MTREX MTUS2 MUC17 MUC2 MUC4 MUC6 MUCL3 MX1 MXRA5 MYBBP1A MYCBP2 MYCN MYH1 MYH10 MYH11 MYH14 MYH15 MYH3 MYH4 MYH6 MYH7B MYH8 MYLK MYO15A MYO16 MYO18B MYO1E MYO1F MYO3A MYO5A MYO5B MYO7A MYO7B MYO9A MYO9B MYOCD MYOM2 MYT1 MYT1L N4BP2 NALCN NAP1L3 NAV2 NBAS NBEA NBEAL1 NBEAL2 NCAPD2 NCAPG2 NCKAP1 NCKAP5 NCOA2 NCOA3 NCOA6 NDST2 NDUFV1 NEB NEK1 NEK10 NEO1 NES NEUROD4 NF1 NFATC3 NFRKB NFX1 NHS NHSL2 NHSL3 NID1 NINL NIPBL NISCH NLRC3 NLRC5 NLRP1 NLRP13 NLRP2 NOL6 NOL8 NOMO1 NOP14 NOS1 NOS2 NOTCH1 NOTCH2 NOTCH4 NPAP1 NPHP1 NPHP3 NPHP4 NPHS1 NPR1 NRAP NRAS NRCAM NRDC NRG1 NRIP1 NRXN1 NRXN2 NSD1 NSUN6 NUP153 NUP155 NUP160 NUP210 NUP210L NUP214 NUP93 NUP98 NUTM1 NWD1 NWD2 NXPE1 NYNRIN OBSCN OBSL1 OCA2 ODAD2 ODF2 ODR4 OGT OPLAH OTOF OTOG OTOGL OTUD4 OXA1L PALB2 PAN3 PANK4 PAPLN PATJ PAX5 PAXIP1 PBRM1 PC PCBP1 PCDH1 PCDH11Y PCDH15 PCDH17 PCDH19 PCDH7 PCDHA11 PCDHB1 PCDHGA11 PCDHGA4 PCDHGA8 PCDHGC5 PCM1 PCNT PCNX1 PCNX2 PCSK5 PDE3A PDE4DIP PDGFRA PDK4 PDS5A PDS5B PDZD2 PDZRN3 PEAK1 PER2 PEX1 PFAS PHF2 PHF3 PHF8 PHIP PHLDB2 PHLPP1 PHRF1 PI4KA PIEZO1 PIEZO2 PIGO PIK3C2B PIK3C2G PIK3CA PIK3CB PIWIL1 PKD1 PKD1L1 PKD2 PKDREJ PKHD1 PKHD1L1 PKP4 PLA2G4C PLCB3 PLCB4 PLCD3 PLCE1 PLCH1 PLCH2 PLCL2 PLD1 PLEKHA6 PLEKHG1 PLEKHG4 PLEKHG4B PLEKHG5 PLEKHH1 PLEKHH2 PLEKHM1 PLIN4 PLK1 PLXNA1 PLXNA3 PLXNB1 PLXNB3 PLXNC1 PLXND1 PNLDC1 PNPLA6 POLD1 POLE POLR1B POLR2B POLR3B POLRMT POTEE POTEF POU5F1B PPFIA1 PPIG PPIP5K1 PPL PPP1R26 PPP1R3A PPP1R9A PPP2R3A PPP3CA PPP4R4 PPRC1 PPWD1 PRAG1 PRDM10 PRDM11 PRDM15 PRDM16 PREX1 PRG4 PRKDC PRMT1 PRMT5 PRPF3 PRPF8 PRR12 PRR14L PRRC2B PRRC2C PRRT2 PRUNE2 PRX PSD4 PTCH1 PTCH2 PTGER3 PTGS1 PTPN11 PTPN14 PTPN21 PTPRD PTPRF PTPRH PTPRO PTPRQ PTPRS PTPRU PTPRZ1 PUM1 PXDN PXDNL PZP QKI QRICH2 QSER1 QTRT1 R3HDM1 RAB11FIP1 RAB36 RAB3GAP2 RAC1 RAD18 RAD50 RAD51AP2 RADIL RALGAPA1 RALGAPB RANBP17 RANBP2 RANBP6 RAPGEF1 RAPGEF2 RAPH1 RARS2 RASA1 RB1CC1 RBL1 RBL2 RBM27 RBM33 RBM39 RBM44 RBM6 RBP3 RC3H1 RC3H2 RECQL4 RELCH RERE RESF1 RET REV1 REV3L REXO1 RFX7 RGPD2 RGPD3 RGS12 RGS22 RIF1 RIMBP2 RIMBP3 RIMS1 RIPOR3 RNF123 RNF150 RNF213 RNF31 ROBO1 ROCK1 RPGR RPGRIP1 RPP40 RPRD2 RPTOR RRAS2 RREB1 RRP12 RSF1 RSPH14 RTL9 RTN4 RTTN RUNDC3B RUNX1T1 RXRA RYR1 RYR2 RYR3 S100A7A SACK1G SACK1H SACS SALL1 SALL4 SAP130 SART3 SBF1 SCAF1 SCAF11 SCAF4 SCAND3 SCAP SCAPER SCARA5 SCN10A SCN11A SCN1A SCN7A SCN9A SCRIB SDK1 SDK2 SEC14L1 SEC16A SEC16B SEC24A SEC24B SEC31A SEC31B SECISBP2L SEMA4C SEMA5A SEMG2 SENP7 SERPINA1 SETBP1 SETD1A SETD2 SETDB1 SETX SF3B1 SF3B3 SFI1 SFRP4 SGO2 SGSM1 SGSM2 SH3PXD2A SH3TC1 SH3TC2 SHANK1 SHANK2 SHANK3 SHC1 SHOC1 SIGLEC1 SIN3B SIPA1 SIPA1L1 SIPA1L2 SIPA1L3 SIRPA SLC12A2 SLC12A4 SLC12A5 SLC12A6 SLC12A7 SLC19A1 SLC24A1 SLC24A3 SLC25A5 SLC27A5 SLC35B2 SLC38A10 SLC4A10 SLC4A2 SLC4A3 SLC4A5 SLC4A7 SLC4A8 SLC6A13 SLC9C1 SLF1 SLIT1 SLIT3 SLX4 SMARCA1 SMARCA2 SMARCAL1 SMARCB1 SMARCC1 SMC1A SMC2 SMC3 SMC4 SMC5 SMC6 SMCHD1 SMG1 SMG7 SMU1 SMURF2 SNRNP200 SOHLH2 SON SORBS1 SORBS2 SORCS1 SOS1 SOS2 SOX17 SPAG17 SPAG5 SPAG9 SPAM1 SPATA13 SPATA31A6 SPATA31D1 SPATA31G1 SPATA31H1 SPECC1 SPEF2 SPEG SPEN SPG11 SPPL2A SPRYD3 SPTA1 SPTB SPTBN1 SPTBN5 SRCAP SREBF2 SRRM2 SSH1 SSH2 ST18 STAB1 STAB2 STAG2 STARD8 STAU2 STK10 STK11IP STK31 STK36 STOX2 STXBP5 STXBP5L SUCO SUN3 SUPT16H SUPT6H SVEP1 SVIL SWI5 SYCP2 SYDE2 SYNE1 SYNE2 SYNGAP1 SYNJ1 SYNJ2 SYNPO2 SYNRG SYT13 SYTL2 SZT2 TACC2 TACC3 TAF1 TAF2 TANC1 TANC2 TAP1 TARBP1 TASOR TBC1D1 TBC1D16 TBC1D19 TBC1D22B TBC1D31 TBC1D32 TBC1D4 TBC1D8B TBCD TCOF1 TDRD6 TDRD9 TECPR1 TECPR2 TECTA TEK TEKT5 TENM2 TENM3 TENM4 TEP1 TERT TET1 TEX15 TEX2 TG TGM6 THBS1 THOC2 THSD7A TIAM2 TICRR TIGIT TJP1 TJP2 TLL2 TLN1 TLN2 TLR7 TLR8 TM6SF1 TMEM131 TMEM131L TMEM132D TMEM132E TMEM154 TMPRSS6 TNFRSF10A TNIK TNK2 TNKS TNR TNRC18 TNRC6A TNRC6B TNRC6C TNS1 TNS3 TNXB TOGARAM1 TONSL TOP2A TOP2B TOPORS TP53BP1 TPM1 TRANK1 TRAPPC10 TRAPPC8 TRERF1 TRIM24 TRIM49C TRIM66 TRIO TRIOBP TRIP11 TRMT1 TRMT10A TRMT9B TRO TRPA1 TRPM2 TRPM3 TRPM4 TRPM5 TRPM6 TRPM8 TRRAP TSC1 TSC2 TSC22D1 TSHZ2 TSHZ3 TSPAN2 TSPOAP1 TTBK1 TTC21A TTC28 TTC3 TTLL4 TTLL5 TTN TULP4 TUT7 TYK2 U2AF1 UACA UBAP2 UBAP2L UBASH3A UBE2O UBE3A UBE3B UBE4A UBN1 UBN2 UBR2 UBR3 UBR4 UGGT1 UGGT2 UGT2B28 ULK1 ULK4 UMODL1 UNC13A UNC13B UNC13C UNC79 UNC80 UPF2 USF3 USP24 USP25 USP28 USP31 USP32 USP34 USP38 USP42 USP53 USP6 USP8 USPL1 UTP20 UTRN VARS1 VCAN VCPIP1 VIRMA VLDLR VPS13A VPS13B VPS13C VPS13D VPS35L VSX1 VWA3A VWDE VWF WAPL WASHC4 WDCP WDFY3 WDFY4 WDHD1 WDR17 WDR35 WDR62 WDR7 WDR72 WDR90 WNK1 WNK2 WNK3 WNK4 WRN WWC1 WWC2 WWC3 XIRP1 XIRP2 XPC XPO7 YEATS2 YLPM1 YTHDC2 ZAN ZBTB21 ZBTB38 ZBTB7B ZC3H13 ZC3H4 ZC3H6 ZC3H7A ZCCHC2 ZDBF2 ZDHHC15 ZEB2 ZFAT ZFC3H1 ZFHX3 ZFHX4 ZFP42 ZFPM2 ZFYVE26 ZGRF1 ZMIZ1 ZMYM1 ZMYM3 ZMYM6 ZNF106 ZNF217 ZNF221 ZNF236 ZNF280D ZNF319 ZNF329 ZNF335 ZNF345 ZNF347 ZNF365 ZNF395 ZNF423 ZNF469 ZNF496 ZNF516 ZNF532 ZNF543 ZNF559 ZNF585B ZNF592 ZNF608 ZNF609 ZNF658 ZNF687 ZNF766 ZNF778 ZNF799 ZNF804B ZNF831 ZNF862 ZNRF3 ZSCAN20 ZSWIM5 ZSWIM6 ZZEF1

Column: mmc5.xlsx-SMs-Gene
Genes (992): A2M A2ML1 ABCA1 ABCA12 ABCA13 ABCA4 ABCB1 ABCC11 ABCC12 ABCC5 ABCC6 ABCG4 ABI3BP ABL1 ACACB ACSS3 ACTB ADAM30 ADAMTS12 ADAMTS14 ADAMTS18 ADAMTS2 ADAMTS20 ADAMTS3 ADAMTS7 ADAMTSL3 ADAMTSL4 ADCY2 ADCY3 ADCY5 ADGRA2 ADGRB1 ADGRF5 ADGRG4 ADGRL1 ADGRL3 ADGRV1 AFF1 AFF3 AGBL1 AHNAK AHNAK2 AHR AIFM1 AK9 AKAP11 AKAP12 AKAP13 AKAP6 AKAP9 AKR1B1 ALDH1L1 ALMS1 ALPK3 AMER3 ANK1 ANK3 ANKHD1 ANKIB1 ANKRD11 ANKRD17 ANKRD24 ANKRD26 ANKRD27 ANKRD30B ANKRD50 ANO1 AP2A1 AP3B2 AP3D1 APC APOB APOL1 APOL3 AQP9 ARAP1 ARFGEF1 ARFGEF2 ARFGEF3 ARHGAP21 ARHGAP30 ARHGAP31 ARHGEF10L ARHGEF40 ARHGEF7 ARID1A ARID1B ARID2 ASAH2 ASCC3 ASH1L ASPM ASTN1 ASTN2 ASXL3 ATG2B ATM ATP10A ATP10B ATP10D ATP11C ATP13A3 ATP2B1 ATP2B4 ATP7B ATP8A2 ATP9A ATP9B ATRNL1 ATRX ATXN2L AUTS2 BAAT BAZ2A BAZ2B BCL2L12 BCL9 BCORL1 BICRAL BIRC6 BLM BOC BOD1L1 BPTF BRAF BRCA2 BRD10 BRIP1 BRWD3 BSN C10orf71 C5 CACNA1B CACNA1C CACNA1H CACNA1I CACNA2D1 CACNA2D2 CACNG5 CADPS CADPS2 CAMK2G CAMK4 CAMSAP3 CAPN15 CARMIL1 CASZ1 CCDC141 CCDC144A CCDC28A CCDC88A CCNJL CD163 CD300LG CDC42BPB CDON CECR2 CELSR1 CELSR2 CELSR3 CENPF CEP135 CEP192 CEP250 CEP290 CEP350 CERS3 CFAP43 CFAP54 CFAP61 CFAP65 CFI CHD1 CHD4 CHD6 CHD7 CHD9 CHL1 CLASP1 CLCN5 CLTC CLTCL1 CLUH CMYA5 CNOT12 CNTLN CNTNAP1 CNTNAP2 CNTNAP4 COL11A1 COL11A2 COL12A1 COL17A1 COL19A1 COL1A2 COL24A1 COL27A1 COL28A1 COL4A2 COL4A4 COL4A5 COL4A6 COL5A1 COL5A2 COL6A3 COL6A5 COL6A6 CPE CRAMP1 CRB1 CRB2 CSMD1 CSMD2 CSMD3 CSPG4 CTNND2 CUBN CUX2 CYFIP1 CYFIP2 CYRIA DAAM2 DAGLA DCAF8L2 DCC DCHS1 DCHS2 DDX60 DEGS2 DGCR2 DHX37 DHX38 DHX57 DIAPH3 DICER1 DIDO1 DIP2A DIS3L DLL1 DMBT1 DMD DNAAF5 DNAAF9 DNAH1 DNAH10 DNAH11 DNAH17 DNAH2 DNAH3 DNAH5 DNAH7 DNAH8 DNAH9 DNHD1 DNM1 DNMT3A DOCK11 DOCK2 DOCK3 DOCK5 DOCK7 DOP1A DRC9 DROSHA DSCAM DSCAML1 DSG1 DSP DST DUSP8 DVL2 DYNC1H1 DZIP3 EDC4 EEF2 EGF EIF2AK3 EIF2AK4 EIF4G1 EIF4G3 ELOVL4 ELP1 EP400 EPB41L3 EPHA5 EPHA6 EPHB1 EPPK1 ERBB3 ERBB4 ESPL1 EYS FAM120A FAM120C FAM13A FAM47C FANCA FANCI FARP2 FAT1 FAT2 FAT3 FAT4 FBF1 FBN1 FBN2 FBN3 FBXW10 FCGBP FEM1A FGD5 FGD6 FKBP15 FLG FLG2 FLNA FLNC FLT1 FNDC1 FNDC3B FOCAD FOXO3 FOXP2 FRAS1 FREM1 FREM2 FRMPD1 FRMPD2 FRMPD4 FRY FSIP2 FUS GABBR1 GAK GAPVD1 GCN1 GCNT1 GFOD1 GLI1 GLI2 GLI3 GPR179 GPR25 GPR39 GPR65 GRIA3 GRIN2A GRIN2B GUCY2C HAS1 HBS1L HDAC4 HDAC6 HECTD4 HELB HELZ2 HERC1 HFM1 HIPK1 HIPK2 HIVEP1 HIVEP2 HIVEP3 HMCN1 HOXC11 HRNR HSD3B2 HSPG2 HTT HUNK HUWE1 HYDIN ICE1 IFT140 IL13RA2 IMPG2 INO80 INPP5D INSR IQGAP1 IQSEC3 IRAK2 IRS1 ITGA7 ITGA8 ITGAD ITGAM ITGAV ITGAX ITIH6 ITPKB ITPR2 ITPR3 ITPRID1 ITSN1 JAK2 JARID2 JCAD JMJD1C JPH3 KALRN KAT6A KCNH2 KCNH7 KCNMA1 KCNT1 KCNU1 KDM4B KDM4C KDM6A KIAA0319L KIAA1210 KIAA1549 KIAA1549L KIF13A KIF13B KIF16B KIF20B KIF26B KIF4B KIF5C KLHL22 KLHL6 KMT2B KMT2C KMT2D KNDC1 KNSTRN KSR2 L1CAM LAMA1 LAMA2 LAMA3 LAMA5 LAMB4 LAMC1 LCT LGALS4 LIPE LLGL1 LMAN2 LMTK2 LMTK3 LONP1 LOXHD1 LPA LPAR6 LPO LRBA LRP1 LRP1B LRP2 LRP4 LRP5 LRRC37A3 LRRC66 LRRIQ1 LRRK1 LRRK2 LTBP3 LTBP4 LTN1 LYST MACF1 MAGEA10 MAGEC1 MAGI2 MAGI3 MAMDC4 MAN2A1 MANSC1 MAP10 MAP1A MAP1B MAP3K15 MAP3K19 MAP3K6 MAP4K4 MAPK13 MAPKBP1 MAST1 MAST2 MAST3 MAST4 MAT1A MC5R MCM3AP MDN1 MECOM MED12 MED12L MED13 MEF2B MEGF10 MEGF6 MEGF8 MET MFSD2A MGA MGAT4A MIA3 MIB2 MICAL2 MICAL3 MIDEAS MINK1 MKI67 MLXIP MMS22L MON2 MRGPRX4 MROH1 MROH2B MRTFB MSH5 MST1R MTCL3 MTMR4 MTUS1 MTUS2 MUC16 MUC2 MUC4 MUC5B MVP MXRA5 MYB MYBPC2 MYH10 MYH13 MYH14 MYH3 MYH8 MYH9 MYO15A MYO16 MYO18B MYO1F MYO3A MYO5B MYO6 MYO9B MYOM2 MYT1L NAALAD2 NAV2 NAV3 NBAS NBEA NCKAP5 NCOR2 NDC1 NEB NEDD4 NEO1 NEXMIF NF1 NFE2L1 NHS NHSL2 NID1 NKAIN2 NKD1 NLRC3 NLRC5 NLRP1 NLRP10 NLRP12 NLRP14 NLRP5 NLRP8 NNT NOS2 NOS3 NOTCH3 NPAP1 NPAS1 NPAT NPC1L1 NPL NRAP NRXN1 NRXN3 NSD1 NSUN2 NT5C1A NTN5 NUP160 NUP98 NYNRIN OASL OBSCN OBSL1 OCA2 ODAD1 OPRL1 OPRM1 OTOF OVCH1 PALM2AKAP2 PAN2 PAPPA PAPPA2 PARD3 PARP4 PASK PAXIP1 PC PCDH11X PCDH12 PCDH15 PCDH17 PCDH7 PCDH8 PCDH9 PCDHA2 PCDHA4 PCDHGA10 PCNT PCNX1 PCNX3 PDE3A PDGFRA PDZD2 PDZD8 PDZRN3 PEAK1 PHF2 PHF20 PHF8 PHKB PHLDB1 PI4KB PIK3CG PIK3R4 PKD1 PKD1L1 PKDREJ PKHD1 PKHD1L1 PKP4 PLCB1 PLCB4 PLCE1 PLCG1 PLCG2 PLCH1 PLD1 PLD5 PLEC PLEKHA4 PLEKHA6 PLEKHG1 PLEKHG3 PLPPR1 PLXNA1 PLXNA2 PLXNC1 PLXND1 PNPLA7 POGZ POLE POLQ POLR1A POLR1B POLR2A POLR3B POLRMT POTEE POTEF POU4F3 PPP1R13B PPP1R26 PPP2R2B PPP6R1 PPP6R2 PRDM10 PRDM2 PREX1 PREX2 PRG4 PRKDC PROX1 PRR12 PRRC2B PRRC2C PRUNE2 PRX PSAT1 PSMD1 PSME4 PTPN14 PTPN23 PTPRB PTPRC PTPRD PTPRF PTPRH PTPRJ PTPRS PTPRT PTPRZ1 PXDN PXDNL PYROXD2 PZP RAB40AL RADIL RAI1 RAPGEF1 RAPGEF2 RASGRF2 RASGRP1 RBM27 RBMXL2 RELCH RELN RESF1 REST RET REV1 REXO1 RFT1 RFTN2 RGS12 RIF1 RIMBP2 RIMS2 RIPOR2 RLF RNF213 ROBO2 ROBO3 ROCK1 ROS1 RP1L1 RREB1 RRP12 RTL1 RTTN RXFP3 RYR1 RYR3 SACK1D SACS SALL2 SALL4 SAMD9L SASH1 SBF2 SBNO2 SCAPER SCN2A SCN3A SCN3B SCN4A SCN8A SCUBE1 SDK1 SDK2 SEC16A SEC16B SEL1L3 SEMA4G SEMA5A SEMA5B SEMA6D SERPINB13 SERPINI1 SF3B2 SFSWAP SHANK3 SHD SHOC1 SHROOM4 SI SIGLEC1 SIK3 SLC12A4 SLC12A5 SLC24A1 SLC27A5 SLC34A1 SLC41A1 SLC4A3 SLC5A11 SLC60A1 SLC9A9 SLC9C2 SLIT2 SLIT3 SLITRK5 SMARCA1 SMARCA4 SMARCC2 SMCHD1 SMG1 SNAPC4 SNRNP200 SON SORBS1 SORBS2 SORCS1 SORCS3 SOS2 SOWAHB SPATA13 SPEF2 SPEG SPEN SPHKAP SPOCD1 SPTB SPTBN1 SPTBN5 SRBD1 SRCAP SREBF1 SREBF2 SRGAP1 SRGAP3 SRRM2 ST8SIA6 STAB1 STARD13 STC2 STXBP4 STXBP5 SULT1A1 SUPT16H SVEP1 SYCE1 SYNE1 SYNE2 SYTL2 SZT2 TACC2 TAF1L TAOK2 TARBP1 TASOR2 TBCK TCAF1 TCERG1 TDRD6 TECPR1 TECTA TENM1 TENM2 TENM3 TENM4 TEP1 TEX14 TEX15 TEX2 TFAP4 TG TGM1 THADA THBS2 THOC2 THSD7A THSD7B TIAM1 TIAM2 TIMELESS TIPE3 TLE2 TLN1 TLR9 TMEM131L TMEM132B TMEM132D TMEM59L TNC TNFRSF8 TNIK TNK2 TNN TNRC18 TNRC6A TNXB TP53 TRANK1 TREM1 TRIM31 TRIM33 TRIO TRIP11 TRO TRPA1 TRPM1 TRPM4 TRPM5 TRPM6 TRPS1 TSC2 TSHZ2 TSHZ3 TSPEAR TSPOAP1 TSPYL2 TTC17 TTC21A TUBGCP6 TULP4 UACA UBE2O UBE4B UBR1 UBR4 UMODL1 UNC13B UNC13C UNC13D UNC5B UNC79 UNC80 UPF1 URB2 USH2A USP24 USP34 USP42 USP43 USP54 USP9X UTRN VCAN VIRMA VPS13B VPS13C VPS26C VPS8 VWF WDFY3 WDFY4 WDR11 WDR6 WDR87 WIZ WNK1 WNK3 WNK4 WSCD2 XIRP1 XIRP2 XKR9 XPO4 XPO7 YEATS2 YLPM1 ZBTB21 ZC3H3 ZC3H4 ZDBF2 ZDHHC8 ZEB1 ZEB2 ZFC3H1 ZFHX2 ZFHX3 ZFHX4 ZFPM2 ZFYVE26 ZMIZ1 ZMYM6 ZMYND8 ZNF106 ZNF229 ZNF236 ZNF28 ZNF324B ZNF335 ZNF407 ZNF423 ZNF451 ZNF462 ZNF518B ZNF521 ZNF536 ZNF564 ZNF638 ZNF646 ZNF671 ZNF687 ZNF80 ZNF804A ZNF846 ZSWIM5 ZSWIM8 ZZEF1

Column: mmc5.xlsx-All-Gene
Genes (1622): A1CF A2M A2ML1 AASDH ABCA1 ABCA10 ABCA12 ABCA13 ABCA2 ABCA3 ABCA5 ABCA6 ABCA7 ABCA9 ABCB1 ABCB4 ABCB5 ABCC1 ABCC10 ABCC11 ABCC12 ABCC2 ABCC3 ABCC4 ABCC5 ABCC8 ABCC9 ABCF1 ABI3BP ABTB3 ACACA ACACB ACAD10 ACE ACIN1 ACP4 ACSM1 ADAMTS10 ADAMTS12 ADAMTS14 ADAMTS18 ADAMTS2 ADAMTS6 ADAMTS7 ADAMTSL4 ADCY2 ADCY5 ADCY6 ADCY7 ADCY9 ADGRA1 ADGRA2 ADGRA3 ADGRB1 ADGRB2 ADGRB3 ADGRD1 ADGRF5 ADGRG4 ADGRL1 ADGRL3 ADGRV1 AEBP1 AFDN AFF1 AFF2 AGBL1 AGMAT AGO4 AGRN AGTPBP1 AHCTF1 AHDC1 AHI1 AHNAK AHNAK2 AHR AIFM1 AJM1 AK9 AKAP11 AKAP12 AKAP13 AKAP6 AKR1B1 AKT1 ALG8 ALK ALMS1 ALPK1 ALPK2 ALPK3 AMBRA1 AMER1 AMIGO3 AMY2B ANGPTL4 ANK2 ANK3 ANKHD1 ANKRD11 ANKRD17 ANKRD26 ANKRD27 ANKRD30A ANKRD30B ANKRD34A ANKRD50 ANKS1B ANKS6 ANLN ANO1 ANO2 ANO6 AOX1 AP2A1 AP3B1 AP3D1 APAF1 APBA2 APC APOB APOBR ARAP1 ARAP2 ARAP3 ARC ARFGEF2 ARHGAP21 ARHGAP26 ARHGAP29 ARHGAP30 ARHGAP31 ARHGAP35 ARHGAP39 ARHGAP45 ARHGAP5 ARHGEF1 ARHGEF10L ARHGEF17 ARHGEF40 ARHGEF5 ARID1A ARID1B ARID2 ARID5B ARL16 ARMC2 ARMH3 ASH1L ASPM ASTN1 ASXL3 ATAD2 ATAD2B ATAD5 ATF7IP ATG2A ATG2B ATG4C ATP10A ATP10B ATP10D ATP11A ATP11B ATP11C ATP12A ATP13A1 ATP13A3 ATP13A5 ATP1B2 ATP2A3 ATP2B1 ATP7A ATP7B ATP8B1 ATP8B2 ATP8B3 ATP8B4 ATP9B ATR ATRN ATRX ATXN2 AUTS2 BAIAP3 BAZ2A BCL9L BCOR BCORL1 BCR BDP1 BICRA BICRAL BIRC6 BIVM-ERCC5 BLTP1 BLTP2 BLTP3A BLTP3B BOC BOD1L1 BPTF BRAF BRCA1 BRCA2 BRD10 BRD4 BRD8 BRIP1 BRPF3 BRWD1 BRWD3 BTAF1 BTBD7 BUB1B C16orf96 C1GALT1 C1QTNF2 C2CD3 C2CD5 C3orf70 C5 CABIN1 CABS1 CACHD1 CACNA1B CACNA1C CACNA1D CACNA1E CACNA1H CACNA1I CACNA1S CACNA2D1 CACNA2D3 CACNB1 CADPS CADPS2 CALHM6 CAMSAP2 CAMSAP3 CAMTA2 CAND1 CAPN3 CAPRIN2 CARD11 CARMIL2 CARS1 CASKIN1 CASKIN2 CASP3 CASP8 CASR CATSPER1 CATSPER3 CATSPERT CC2D2A CCAR1 CCDC136 CCDC141 CCDC144A CCDC171 CCDC18 CCDC180 CCDC191 CCDC28A CCDC40 CCDC88A CCDC88B CCNB3 CCR7 CCR9 CCSER2 CD163 CD163L1 CDAN1 CDC25A CDC42BPA CDC42BPB CDC42BPG CDH23 CDHR2 CDK13 CELSR1 CELSR2 CELSR3 CEMIP CENPE CENPF CEP126 CEP164 CEP170 CEP192 CEP250 CEP290 CEP295 CEP350 CFAP251 CFAP43 CFAP46 CFAP54 CFAP61 CFAP70 CFTR CGN CGNL1 CHD2 CHD4 CHD5 CHD6 CHD7 CHD9 CHL1 CHST9 CIITA CILP CILP2 CIT CKAP5 CLASP2 CLCA2 CLDN16 CLEC16A CLIP1 CLIP2 CLSPN CLTCL1 CLUH CMYA5 CNGA3 CNGB1 CNKSR1 CNNM4 CNOT1 CNOT12 CNOT9 CNR1 CNTLN CNTNAP1 CNTNAP2 CNTRL COBL COBLL1 COL11A2 COL12A1 COL14A1 COL15A1 COL17A1 COL18A1 COL1A1 COL1A2 COL20A1 COL22A1 COL24A1 COL27A1 COL28A1 COL2A1 COL3A1 COL4A1 COL4A2 COL4A3 COL4A4 COL4A6 COL5A1 COL5A2 COL5A3 COL6A5 COL6A6 COL7A1 COPA COPS4 CP CPAMD8 CPD CPLANE1 CPS1 CPSF1 CR1 CRB1 CRB2 CREBBP CSMD1 CSMD2 CSPP1 CTAGE6 CTC1 CTR9 CTTNBP2 CUL1 CUL7 CUL9 CUZD1 CXCR2 CYFIP1 CYFIP2 CYP27A1 DAAM1 DAB2IP DAGLA DBNDD2 DCAF4L1 DCC DCDC1 DCHS1 DCHS2 DDB1 DDR2 DDX11 DDX28 DDX60L DENND2B DENND3 DENND4A DENND5A DENND5B DEPDC5 DGKI DHX30 DHX37 DHX38 DHX57 DHX9 DIAPH3 DIDO1 DIP2B DIP2C DISP3 DLC1 DMBT1 DMXL1 DMXL2 DNAAF9 DNAH11 DNAH12 DNAH14 DNAH2 DNAH3 DNAH5 DNAH6 DNAH7 DNAH8 DNAH9 DNAJC13 DNHD1 DOCK1 DOCK2 DOCK3 DOCK4 DOCK5 DOCK6 DOCK8 DOK2 DOP1A DOT1L DSEL DSG1 DSP DUOX2 DYNC1H1 DYNC2H1 EBF3 ECHDC2 ECPAS EDA EEA1 EFCAB6 EGF EGR1 EHBP1L1 EHMT1 EHMT2 EIF2AK3 EIF2AK4 EIF3A EIF4G1 EIF4G3 EIF5B ELOVL4 ELP1 EMILIN2 EML5 EMSY ENPEP ENTHD1 EP300 EP400 EPB41L3 EPG5 EPHA10 EPHA2 EPHA6 ERBB3 ERBB4 ERBIN ERC1 ERCC6 ERGIC2 ERICH3 ESPL1 ESPNL ESR1 ESRP1 ESRRB ESS2 EXPH5 EYS F9 FADS3 FAM120C FAM135B FAM13A FAM184B FAM193A FANCA FANCD2 FANCM FANK1 FARP1 FAT1 FAT3 FAT4 FBF1 FBH1 FBLN2 FBN1 FBN2 FBN3 FBXO38 FCGR2B FCRL1 FCSK FER1L6 FGD5 FGD6 FGFR3 FGGY FHDC1 FHL3 FILIP1 FKBP15 FKBP9 FKRP FLCN FLG FLG2 FLII FLNA FLNB FLT1 FMN1 FMNL1 FN1 FNDC1 FNDC3A FNIP2 FOXJ3 FREM1 FRY FSIP2 FYCO1 GAN GAPVD1 GARRE1 GBF1 GCC2 GCN1 GDF5 GEMIN5 GIGYF2 GJC1 GLG1 GLI1 GLI2 GNAS GOLGA4 GOLGB1 GPATCH8 GPR158 GPR179 GPR39 GPR68 GREB1 GREB1L GRIN2A GRIN2B GRIN2C GRIN3A GRIP1 GRM5 GRM8 GSE1 GTF3C1 GUCY2C GUCY2F HABP2 HCFC1 HCN3 HCN4 HDAC6 HEATR1 HEATR5A HEATR5B HECTD4 HECW1 HEG1 HELZ2 HEPH HERC1 HERPUD2 HFM1 HHIPL2 HIPK1 HIPK2 HIVEP1 HIVEP3 HMCN1 HOXA10 HPX HR HRAS HRNR HSPA13 HSPA1L HSPA4 HSPG2 HTT HUWE1 HYDIN IARS1 IBSP IDH1 IDH2 IFNAR2 IFNGR1 IFNL1 IFT122 IFT140 IFT172 INF2 ING1 INHBB INO80 INPP5F INPPL1 INSR INSRR INTS2 INTS3 INTS8 IPO5 IPO9 IQGAP1 IQGAP3 IQSEC2 IQSEC3 IRGQ IRS4 ITGA10 ITGA2 ITGA5 ITGAL ITGAV ITGB4 ITIH6 ITPR1 ITPR2 ITPR3 ITPRID1 ITPRID2 ITSN1 JAG1 JAG2 JAK3 JARID2 JCAD JMJD1C KALRN KANK1 KAT6A KCNH3 KCNH4 KCNH7 KCNH8 KCNT1 KCNU1 KDM2A KDM2B KDM3B KDM4A KDM4B KDM4C KDM5C KDM5D KDM7A KHDRBS3 KIAA0232 KIAA0319L KIAA1217 KIAA1549 KIAA1549L KICS2 KIF13A KIF13B KIF14 KIF1A KIF1B KIF1C KIF20B KIF21B KIF24 KIF26A KIF4B KIF7 KLB KLF5 KLK8 KMT2A KMT2B KMT2C KMT2E KNDC1 KNL1 KNSTRN KNTC1 KRAS KRTAP4-6 KSR1 KTN1 L1CAM LAMA1 LAMA2 LAMA3 LAMA4 LAMA5 LAMB1 LAMB2 LAMB3 LAMB4 LAMC1 LAMC2 LARS1 LATS2 LCOR LCT LHX9 LIFR LIPH LMNB2 LMTK1 LMTK2 LMTK3 LOXHD1 LPA LPAR6 LRBA LRIT3 LRP1 LRP1B LRP4 LRP5 LRP6 LRRC37A3 LRRC7 LRRC8D LRRK1 LRRK2 LRTM3 LSM14A LSM14B LTBP4 LY75-CD302 LYST MACF1 MACO1 MADD MAGEC1 MAGI1 MAGI3 MAMLD1 MAN2A2 MAN2B1 MAP10 MAP1A MAP1B MAP1S MAP3K1 MAP3K4 MAP3K5 MAP3K9 MAP4 MAP4K4 MAPK1 MAPK8IP3 MAPKBP1 MAST3 MAST4 MBTPS1 MCF2L MCF2L2 MCM3AP MDN1 MECOM MED1 MED12 MED12L MED13 MED13L MED14 MEGF6 MEGF8 MEP1A MEPE MFHAS1 MGA MGAM MICAL1 MICAL3 MIEF1 MIOS MKI67 MLH3 MLLT6 MMP8 MMRN1 MMS22L MOAP1 MON2 MOS MOV10L1 MPDZ MROH2B MROH7 MROH8 MSH3 MST1R MTCL1 MTMR4 MTOR MTR MTREX MTUS2 MUC12 MUC16 MUC17 MUC2 MUC4 MUC5B MUC6 MVP MXRA5 MYBPC1 MYCN MYCT1 MYH10 MYH11 MYH13 MYH14 MYH7 MYH7B MYLK MYO10 MYO15A MYO16 MYO18A MYO18B MYO1B MYO1C MYO1E MYO1F MYO3B MYO5A MYO5B MYO5C MYO7A MYO7B MYO9A MYOF MYOM1 MYOM2 MYOM3 MYPN MYPOP MYT1 MYT1L N4BP2 NAV1 NAV2 NAV3 NBAS NBEA NBEAL1 NBEAL2 NCAPD3 NCKAP1 NCKAP1L NCKAP5 NCOA2 NCOA6 NCOR1 NEB NEDD4 NEK1 NEK10 NEO1 NES NEURL4 NEUROD4 NEXMIF NF1 NFAT5 NFATC3 NFRKB NFX1 NHS NIN NINL NIPBL NISCH NLK NLRC3 NLRC4 NLRP1 NLRP13 NLRP2 NLRP5 NLRP8 NOL6 NOL8 NOMO1 NOMO2 NOMO3 NOS1 NOS3 NOTCH1 NOTCH2 NOTCH3 NOTCH4 NPAP1 NPHP3 NPHP4 NPHS1 NPR1 NPTX1 NRAS NRCAM NRDC NRXN1 NRXN2 NRXN3 NSD1 NSD2 NTN4 NUMA1 NUP153 NUP160 NUP188 NUP205 NUP210L NUP214 NUP50 NUP62 NWD1 NWD2 NXF2 NXPE1 NYNRIN OAS3 OBSCN ODF2 OFD1 OGT OPLAH OTOF OTOG OTOGL OVCH1 PAK5 PALB2 PALLD PAN2 PAN3 PAPLN PAPPA2 PARD3B PARP4 PARVB PARVG PASK PATJ PAXIP1 PBRM1 PC PCARE PCBP1 PCBP3 PCDH1 PCDH11X PCDH11Y PCDH12 PCDH15 PCDH19 PCDH7 PCDH8 PCDHA4 PCDHB1 PCDHGA4 PCLO PCM1 PCNT PCNX1 PCNX2 PCSK5 PDCD11 PDE3A PDS5A PDS5B PDZD2 PDZD8 PELP1 PER2 PEX1 PHF2 PHF3 PHF8 PHIP PHKA2 PHLDB1 PHLDB2 PHLPP2 PHRF1 PHTF2 PHYH PI4KA PIANP PIEZO1 PIEZO2 PIGO PIK3C2A PIK3C2B PIK3C2G PIK3CA PIK3CB PIK3CD PIK3CG PIK3R5 PITPNM2 PIWIL1 PKD1 PKD1L1 PKDREJ PKHD1 PKHD1L1 PKMYT1 PKP4 PLCB1 PLCB3 PLCE1 PLCG1 PLCH1 PLCH2 PLCL1 PLCL2 PLCZ1 PLEC PLEKHA5 PLEKHA6 PLEKHG4 PLEKHG4B PLEKHG5 PLEKHH1 PLEKHM1 PLXNA1 PLXNA2 PLXNA3 PLXNB2 PLXNB3 PLXND1 PNLDC1 POLA1 POLG POLR1B POLR2B POMK POTEE POU5F1B PPAN PPFIA2 PPIP5K1 PPL PPP1R13B PPP1R1A PPP1R26 PPP1R3A PPP3CA PPP4R4 PPP6R1 PPRC1 PRAG1 PRB3 PRDM10 PRDM16 PREX1 PREX2 PRG4 PRKDC PRPF8 PRR12 PRRC2A PRRC2B PRRC2C PRRT3 PRTG PRX PSD3 PSD4 PSMC5 PTCH2 PTGER3 PTK2 PTPN11 PTPN14 PTPN21 PTPN22 PTPRC PTPRF PTPRG PTPRJ PTPRK PTPRQ PTPRU PTPRZ1 PUM1 PYGO2 QKI QRICH2 QTRT1 R3HDM1 RAB11FIP1 RAB3GAP2 RABL2A RAC1 RAD51AP2 RADIL RALGAPA1 RALGAPB RALGPS1 RANBP17 RANBP2 RANBP6 RAPGEF2 RAPGEF6 RAPH1 RARS2 RASGRF1 RASGRF2 RASL12 RB1CC1 RBBP6 RBM27 RBM39 RBM6 RBMXL1 RBMXL3 RC3H1 RC3H2 RECQL4 RELCH RESF1 REST RET REV3L REXO1 RFX7 RGPD2 RGPD3 RGPD4 RGPD8 RGS12 RGS22 RGS3 RIMBP2 RIMS2 RIN2 RIPOR1 RIPOR2 RLF RNF123 RNF213 RNF215 ROBO2 ROCK1 ROS1 RP1L1 RPGR RPGRIP1 RPGRIP1L RPRD2 RPS6KC1 RPTOR RRAS2 RREB1 RTL1 RTL9 RTN4 RTP1 RUBCNL RUSC2 RYR1 RYR2 RYR3 S100Z SACK1G SACK1H SACS SALL1 SALL4 SAMD9L SAP130 SART3 SBF1 SBF2 SBNO1 SBNO2 SCAF1 SCAF4 SCAP SCAPER SCN11A SCN1A SCN2A SCN3A SCN5A SCN7A SCN8A SCRIB SDK1 SDK2 SEC14L4 SEC16A SEC16B SEC24A SEC24B SEC31A SEC31B SECISBP2L SEL1L3 SEMA4G SEMA5B SEMG1 SEMG2 SENP6 SENP7 SERBP1 SERPINB1 SETBP1 SETD1B SETD2 SETDB1 SETX SF3B1 SF3B3 SFI1 SGO2 SGSM1 SGSM2 SH3PXD2A SH3RF2 SH3TC2 SHANK1 SHANK2 SHANK3 SHOC1 SHPRH SHROOM2 SHROOM4 SHTN1 SIN3B SIPA1L2 SIPA1L3 SIRT1 SKIC3 SLC12A4 SLC12A5 SLC12A6 SLC12A7 SLC18A1 SLC24A1 SLC25A47 SLC25A5 SLC34A2 SLC35B2 SLC39A6 SLC4A10 SLC4A2 SLC4A7 SLC4A8 SLC9A5 SLC9C1 SLF1 SLF2 SLIT1 SLX4 SMARCA2 SMARCA5 SMARCAD1 SMARCAL1 SMARCB1 SMARCC1 SMC1A SMC1B SMC3 SMC4 SMC5 SMCHD1 SMG1 SMG7 SMURF2 SNAPC4 SNED1 SNX29 SOHLH2 SORBS2 SORCS2 SOS1 SPAG17 SPAG5 SPAM1 SPATA31A1 SPATA31A3 SPATA31A6 SPATA31E1 SPATA31G1 SPATA31H1 SPDYE3 SPECC1 SPECC1L SPEG SPEN SPG11 SPHKAP SPINK5 SPPL2A SPTB SPTBN5 SREBF2 SRGAP1 SRRM2 SSC5D SSTR4 ST18 STAB1 STAB2 STAG1 STAG2 STAG3 STARD8 STIL STK11IP STON1-GTF2A1L STXBP5L SUGCT SUPT16H SUPT5H SUPT6H SV2A SVEP1 SVIL SWI5 SYDE2 SYN1 SYNE1 SYNJ1 SYNJ2 SYNPO2 SYNRG SYT6 SYTL2 SZT2 TAB3 TACC2 TADA2B TAF4 TANC2 TANGO6 TAOK2 TAS1R2 TASOR TASOR2 TBC1D32 TBC1D4 TBC1D8B TBC1D9 TBC1D9B TBCD TBCEL TCAF1 TCERG1 TDRD6 TDRD7 TECPR2 TECTA TEFM TENM3 TENT2 TEP1 TESMIN TET1 TEX2 TG TGFBR2 TGM6 THADA THAP7 THBS1 THBS2 THOC2 TIAM2 TICRR TIMELESS TJP1 TJP2 TLN2 TLR7 TLR8 TMC7 TMEM131L TMEM132B TMEM132C TMEM132D TMEM132E TMEM154 TMF1 TMPRSS9 TNC TNIK TNKS2 TNPO2 TNR TNRC6A TNRC6B TNRC6C TNS2 TNS3 TNXB TOGARAM1 TOP2A TOP2B TOPBP1 TOPORS TP63 TPP2 TRANK1 TRAPPC11 TRAPPC8 TRAPPC9 TRIM49C TRIM5 TRIM58 TRIM72 TRIO TRIP11 TRO TROAP TRPA1 TRPM1 TRPM2 TRPM4 TRPM5 TRPM7 TRPM8 TRPS1 TRRAP TSC2 TSC22D4 TSKU TSPOAP1 TTBK1 TTC21B TTC28 TTC3 TTC38 TTF1 TTF2 TTLL5 TUBB1 TUBGCP6 TYK2 U2AF1 UACA UBA1 UBAP2 UBE2O UBE3A UBE3C UBE4A UBE4B UBN1 UBN2 UBR3 UBR4 UBR5 UGGT1 UGGT2 UGT2B28 ULK4 UMODL1 UNC13A UNC13B UNC13D UNC79 UNC80 UPF1 UPF2 URB2 USP19 USP24 USP25 USP28 USP31 USP32 USP34 USP36 USP38 USP40 USP42 USP47 USP54 USP6 USP9Y USPL1 UTP20 UTRN VASH1 VCAN VDAC3 VIRMA VLDLR VPS13A VPS13B VPS13C VPS35L VSX1 VWA3A VWF WAPL WASHC2C WASHC4 WDFY3 WDFY4 WDHD1 WDR17 WDR18 WDR19 WDR35 WDR6 WDR81 WNK2 WNK3 WRN WWC2 WWC3 XIRP1 XPO1 XPO7 XPOT YIPF1 YLPM1 YTHDC2 ZAN ZBTB14 ZBTB40 ZBTB7B ZC3H10 ZC3H13 ZC3H6 ZCCHC14 ZCCHC2 ZDBF2 ZDHHC15 ZEB2 ZFAT ZFC3H1 ZFHX3 ZFHX4 ZFPM2 ZFR ZFYVE16 ZFYVE26 ZGRF1 ZMIZ1 ZMYM1 ZMYM2 ZMYM3 ZMYM4 ZMYM6 ZNF106 ZNF217 ZNF221 ZNF292 ZNF318 ZNF329 ZNF347 ZNF365 ZNF407 ZNF415 ZNF423 ZNF469 ZNF516 ZNF532 ZNF541 ZNF592 ZNF608 ZNF638 ZNF644 ZNF646 ZNF658 ZNF799 ZNF831 ZNF862 ZNFX1 ZRANB3 ZSCAN20
